Gene lists read by software from the paper's tables and supplementary files (Rummagene). Names were converted to human gene symbols, whatever the organism studied; row order is not kept.

Genes (9): CCL2 HLA-G HMOX1 IDO1 IL10 IL6 LIF TNFAIP6 VTCN1
Column: cdd2013158a.nxml--Immunomodulatory_factors
Caption: are also documented to mediate the immunosuppression by human MSCs in vitro32, 72, 73 (**Table 2**)  Summary of factors critical for MSC-mediated immunosuppressioniNOSCCL2IDOSemaphorin-3AB7-H4HLA-GLIFTSG6Galectin(s)HO-1IL-6TGF-βIL-10PGE2PD-L1/2FasL

Paper: PMC3890955
